Paper: PMC2762475
Source: Rummagene, which extracts columns of genes from supplementary tables. Genes are given as human symbols even where the study used another organism, and not in the table's order.

Column: NIHMS4607-supplement-6.xls-All_loci-Unnamed_1
Caption: methylation in the u-FL group (1-50 listed in Table 2 - all loci in **Supplementary Table S4**)
Genes (724): MAF, SEZ6L, TMEFF2, PSIP1, CCKAR, RBP1, EYA4, PDGFB, SNCG, MUC1, IL13, FANCG, EPS8, CXCL9, MXI1, GABRB3, E2F5, ARNT, TYK2, MAPK10, TNFRSF10A, EDN1, POMC, S100A4, WEE1, HOXB2, FGFR2, EFNA1, CTLA4, ELL, NOTCH3, ABO, TJP2, EPHA2, DLL1, KCNQ1, TMEM63A, KRT13, CAV2, PLAAT1, MYCN, CCND3, PRSS1, DDR1, DHCR24, NPY, CREBBP, DAB2IP, GUCY2D, TBX1, CD34, GABRA5, INHA, RASA1, RAN, BCAM, BCL2A1, SPDEF, GSTM1, EPHB4, UNG, UBA52, NRAS, MUSK, CHD2, PXN, CPA4, KCNK4, WNT1, AFP, GNG7, SPP1, IL1A, TEK, KLF5, SCGB3A1, TRIM29, DSG1, MLLT6, WNT2, LAMC1, PTPRF, S100A2, SLC22A2, MOS, CD81, HDAC9, PTEN, PENK, IFNG, ERCC3, PEG10, HOXC6, ELK3, ITGA6, CRK, PRSS50, IRF5, IFNGR1, LEFTY2, NOTCH4, ERN1, SH3BP2, NFKB2, ZP3, CREB1, PPP2R1B, HIC2, TRPM5, HTR1B, SHH, UGT1A7, IGFBP6, SFTPA1, DST, MAD2L1, TWIST1, TCF7L2, FGFR4, CDKN2B, ABL2, FLT3, NTRK3, KLK10, JAK3, PGF, ICAM1, IL3, KLK11, FN1, CHFR, CEBPA, ABL1, RHOC, MT1A, PTHLH, GSTP1, FGF9, SIN3B, TIAM1, CD82, STAT5A, CDK10, SMAD4, ITGB4, JAG2, C4B, CDC25B, SLC14A1, TSC2, FHIT, ERCC6, NQO1, COL18A1, PKD2, ITPR3, BCR, ATP10A, NES, EPHA1, OPCML, RIPK2, JUNB, IGF1R, LIG4, ITPR2, SERPINB5, CEACAM1, ERBB3, WNT5A, MMP1, DMP1, GLI2, BDNF, NBL1, PDGFRA, ST6GAL1, CD9, MYH11, LIMK1, HTR2A, GPX1, ID1, DAPK1, MYLK, DES, NID1, LRRK1, GRB10, CRIP1, BLK, SNURF, IL17RB, TK1, FGF2, NKX3-1, ITGA2, ABCB1, HOXA11, CD86, ADCYAP1, FANCE, EPHA5, PTPRH, PPARG, CDH11, VAV2, TAL1, THBS1, TGFA, INS, TMEFF1, TFPI2, ARHGAP9, MAPK12, ODC1, RUNX1T1, TRIP6, COL6A1, NTRK1, HSD17B12, APOA1, FAS, SFRP1, MCM2, GP1BB, VIM, DDIT3, BAX, NEFL, AXIN1, EGF, AXL, NOS3, TFRC, HCK, TGFBI, PTH1R, CSF3, EFNB3, HLA-DOA, BRCA1, INSR, FGFR1, MBD2, HPN, MALT1, CLDN4, ALPL, DAB2, CASP2, HLA-DOB, LRP2, TES, SLC22A3, CAV1, MAPK9, MYBL2, GFAP, CDH1, GDF10, XPC, FGR, EPHA7, IGFBP7, LIG3, ADGRF5, MYB, RARA, TGFB3, NNAT, EPHA8, ACTG2, GJB2, WNT2B, NPR2, MC2R, FGF3, DIRAS3, CCN2, DSP, RAP1A, COMT, TNFRSF10D, CLK1, HSPA2, PODXL, GRB7, NOS2, TIE1, SOD3, TIMP3, MAP2K6, FASTK, LTA, MCC, FLI1, HHIP, HGF, CYP1B1, SIRPA, ACVR1C, ASB4, AIM2, CSF1R, FRZB, EPHB2, ACVR2B, GADD45A, CASP10, MMP2, CASP6, HOXA9, BMPR2, NEO1, PGR, BMP6, TRDMT1, PDGFRB, HLTF, DNMT1, CAPG, CDH17, CHGA, BMP3, SERPINE1, IGFBP3, AGXT, NFKB1, ZAP70, RASSF1, KIT, ERCC1, MAP3K8, HBEGF, IGFBP2, TFAP2C, SOX17, ADAMTS12, APC, FLT1, ETS2, MYCL, ROR1, BMPR1A, THPO, MCM6, DUSP4, FLT4, HLA-DPB1, GPATCH3, FZD7, IRAK3, IL11, RAF1, MSH3, IGFBP1, FGF8, GAS1, LRRC32, HPSE, CSF2, APBA1, TGFB1, KRT5, TNF, MAPK14, PDX1, CTSH, FABP3, NEU1, ZIM2, PLA2G2A, LAT, B3GALT5, FGF6, GAS7, FANCA, IL4, TNFRSF10C, ALK, KDR, EPO, CDKN2A, PMP22, SFTPD, IGFBP5, CCNA1, PADI4, ICA1, AKT1, ZIM3, CDK6, PYCARD, ERGIC3, MFAP4, USP29, MMP9, PTK2, MAS1, SLC5A5, PLXDC2, CDH3, NOTCH1, APP, RET, BSG, PPAT, PROM1, MKRN3, ABCC2, KDSR, CTSL, FGF1, FANCF, SERPINB2, THBS2, COL1A2, EIF2AK2, RIPK3, XRCC1, IL1B, CCL3, ONECUT2, ROR2, ITK, ERG, ZNF264, IRF7, IHH, CCND2, SEMA3F, TDG, NOD2, SFTPC, ERBB4, MLLT3, FGF5, SMO, PTPN6, THY1, DNAJC15, COL1A1, NDN, CTSD, AFF3, PLAU, XRCC2, TFDP1, EPHA3, SKI, HOXA5, MGMT, CDKN1A, SEMA3B, CADM1, LMO1, WNT10B, SEMA3A, DDR2, HDAC1, EPHB1, CADM4, MAP3K9, GLI3, MPO, PHLDA2, PLAT, SHB, TUBB3, TGFBR3, EGFR, ACVR1B, MAP3K1, DCC, CSK, ABCG2, DIO3, IGF2, HDAC11, RYK, ESR1, CDH13, TM7SF3, CXCL8, TNK1, MAPK4, EDNRB, PURA, TIMP2, ABCB4, BIRC5, JAK2, ADGRE3, PLG, BCL6, NGF, VAMP8, HFE, ITGB1, LMTK1, MLF1, SPI1, TNFSF8, RARB, IKZF1, EPHB3, AGTR1, ETS1, CD1A, SGCE, MMP7, RBL2, LYN, ENC1, CD44, IL1RN, CALCA, PCDH1, LCN2, FYN, CCKBR, SOX2, OSM, PECAM1, FES, GABRG3, PTPRO, SLC67A1, BMP4, CTNNA1, PTK2B, RUNX3, SRC, TFF2, ESR2, NTRK2, IL6, WRN, TFF1, BMP2, HIF1A, LOX, PLXDC1, TNFRSF1A, PIK3R1, PTGS2, IL12A, PTPRG, MMP14, SFN, NAT2, RHOH, PSCA, COL4A3, ACVR1, EVI2A, CD2, APOC2, AHR, IGF1, SMARCA4, TCF4, CDKN1C, ETV1, MLH3, GNMT, ERBB2, PTGS1, NUCLEOLIN, PI3, TYRO3, DDB2, CYP1A1, CSF1, WT1, FZD9, MST1R, CTTN, F2R, IL2, STK11, PLAUR, ALOX12, SEMA3C, P2RX7, CDKN1B, RAD50, RIPK4, FOSL2, PARM1, VEGFB, PITX2, YES1, FGF12, RAB32, BCL2L2, GATA6, SLIT2, HLA-F, LMO2, CSF3R, KRT1, ISL1, CYP2E1, EPHX1, SLC5A8, COPG2, GALR1, IL16, CCNC, FOLR1, PTCH2, VAV1, ABCC5, ASCL2, PRSS8, CD40, CHI3L2, IL10, TGFB2, DCN, MYOD1, CSTB, PTK6, TERT, MSH2, DLK1, PTK7, MECOM, RARRES1, MET, LTB4R, SPARC, PROK2, HLA-DRA, MMP19, HDAC7, DSC2, SERPINA5, TNFSF10, NGFR, PRKAR1A, NOTCH2, PALM2AKAP2, VCAN, HS3ST2, LIF, UGT1A1, JAG1, IMPACT, BCL3, FER, SYK, MEST, IAPP, TNFRSF10B, CPNE1, HLF, OGG1, MME, CCND1, MAGEL2, FRK, RASGRF1, PAX6, NRG1, TP73, PTCH1, TSG101, TJP1, SMAD2, LCK, MATK, OAT, MPL, HLA-DPA1, TUSC3, HIC1, FGF7, RIPK1, MMP3, IGF2R, AFDN, GML, DLC1, MLH1, SNRPN, KRAS, MTA1, ASCL1, EPM2A, FGFR3, WNT8B, TMPRSS4, PRDM2, PDE1B, EGR4, RRAS, DNMT3B, TNFRSF1B, SOX1, GNAS, PDGFA, PLAGL1, SMARCB1, CDK2, HOXB13, GSTM2, ZNF215, AREG, APBA2, CAVIN3, MMP10, CFTR, NTSR1, IL12B, MCAM, MMP8, SFTPB, IL18BP, GFI1, ZMYND10, ABCA1

Column: NIHMS4607-supplement-3.xls-Methylated_Control_Beta_0_5-Unnamed_1
Caption: methylated control DNA samples (CpGenome™ Universal Methylated DNA; Chemicon) (24) (excluded genes listed in **Supplementary Table S1**)
Genes (147): EPS8, APOC1, USP29, COL4A3, PENK, DAB2IP, POMC, PTPRO, TUBB3, HS3ST2, ZNF264, SPI1, TMEFF2, HOXA9, GLI3, RARA, PEG3, EXT1, FLT4, GALR1, APP, PGR, CYP1B1, HDAC5, SH3BP2, GSTP1, C4B, PTGS1, BCAM, IGF2, MUC1, PLG, COL6A1, CD34, PALM2AKAP2, RUNX1T1, RAD54B, IFNGR2, HHIP, IRF5, CASP3, IL12B, RIPK4, SERPINE1, IGFBP5, ABCG2, SPDEF, TNC, FGF9, RASGRF1, MOS, PPARD, NFKB1, SLC5A8, IL1B, TFPI2, HTR1B, PDE1B, HLA-DQA2, MC2R, BCL3, GPX3, PARP1, ZNF215, CSF1R, THBS1, EYA4, LMTK2, PDGFB, AREG, DDB2, IGF1, PLA2G2A, TNF, GFI1, DSP, WNT5A, TUSC3, PLXDC1, TRIP6, DES, MAP2K6, SEMA3B, NR2F6, GABRG3, ETV6, S100A2, ACTG2, PPARG, EPHA1, CALCA, E2F3, GABRA5, EPHX1, TESK2, CRIPTO, F2R, NRG1, PRSS1, GFAP, TERT, TRAF4, CAV1, EPHB6, S100A12, WNT10B, CASP8, CCR5, SLC22A3, RET, SPARC, FASTK, NPY, MYCN, MYLK, GUCY2D, LAMB1, DNAJC15, ATP10A, CDKN2A, EPO, CTNNB1, THY1, MCC, SERPINA5, ADCYAP1, MAF, CASP10, ARHGDIB, MFAP4, CEBPA, SEMA3C, CCNE1, PAX6, MMP7, MPL, RARRES1, PYCARD, DSG1, MLH3, CFTR, FGFR1, FABP3, PITX2, PLSCR3, FGFR3, AOC3

Column: NIHMS4607-supplement-9.xls-Gene_Expression_Correlation-Supplementary_Table_S7
Caption: correlation between gene expression and methylation, with 77/819 (FDR 0.03) being highly significant (p<0.001) (**Supplementary Table S7**)
Genes (490): ZAP70, FGFR1, SEMA3F, CDK2, PIK3R1, TGFBI, HSD17B12, GML, PDGFA, TGFB2, EPHA8, KCNQ1, OGG1, ABCA1, CDK6, TSG101, APC, ELK3, FYN, BCL2A1, JAK3, HLA-F, CDK10, IL18BP, PPAT, MSH2, NOTCH2, RASA1, WEE1, MET, BMPR1A, DLL1, FANCG, CCL3, MYCL, EPHB1, CSK, MALT1, BSG, MAP3K8, TNFSF10, ETS2, RASGRF1, ELL, DDB2, HGF, NQO1, SEZ6L, HCK, CTSD, CD86, LTA, ITPR3, SNRPN, PLAU, PGF, CHD2, SIN3B, NES, GLI3, JAG2, RET, MYH11, PARM1, EPHB4, IGFBP6, ERCC3, MFAP4, GSTM1, CXCL9, NDN, MCM2, FANCA, APOC2, AXL, ABCB4, BCL6, ABCB1, MAP2K6, KDSR, STAT5A, MAPK14, TDG, MCM6, HIC2, DAPK1, ITGB1, SFRP1, CREB1, ETV1, CTNNA1, RHOH, E2F5, GNAS, CD82, MEST, TNF, EPHA2, NOTCH4, DNAJC15, CAVIN3, CHFR, JUNB, SMAD2, TGFB3, MXI1, RASSF1, TCF4, DNMT1, SCGB3A1, SMARCB1, HOXA5, IL16, FN1, TNFRSF1A, RARB, CAPG, EPHA1, FASTK, DSC2, GAS1, CLK1, MSH3, INSR, CD81, DSP, TNK1, YES1, STK11, SPDEF, MME, SGCE, XRCC2, ITGA2, LIG4, NID1, EDN1, PRSS1, MAP3K9, CTSH, TGFB1, ESR2, ARNT, CTLA4, TGFBR3, CEACAM1, XPC, HDAC9, GPX1, FLT3, COL1A2, ICA1, RBL2, FANCE, MAF, PYCARD, DDR2, AKT1, ERCC6, CAV2, CDC25B, BMPR2, TK1, FAS, GADD45A, LAT, ZNF264, TUBB3, CCND3, IL6, SPI1, PXN, SMAD4, TYK2, ALOX12, FRZB, ERGIC3, GAS7, IHH, ASCL2, ZP3, SHH, RHOC, TIAM1, RAB32, CDH1, DLC1, GRB10, PTPRF, IGFBP3, PLAGL1, HLA-DPA1, RIPK3, PDGFB, GLI2, NEU1, FOSL2, LIG3, RARRES1, NPR2, DAB2IP, RAD50, ROR1, PTPRG, DDR1, EVI2A, FLI1, CTTN, CXCL8, DST, PDGFRA, RAP1A, SFTPB, VCAN, PTPN6, FABP3, MYLK, VAV1, HLA-DRA, ST6GAL1, IGFBP2, ERN1, ENC1, HLA-DOB, SRC, RYK, ACTG2, SPP1, CTSL, SFN, NOTCH1, COL18A1, MMP14, HFE, IL17RB, IAPP, BCL3, TIMP2, SOD3, PKD2, NBL1, ITPR2, PTH1R, NEO1, RIPK2, PECAM1, CCNC, MAP3K1, BAX, ODC1, GATA6, BLK, RBP1, SLC67A1, AFDN, SLC14A1, CDH11, PTK2B, VAMP8, DAB2, MLLT6, PPP2R1B, KRAS, PTGS1, WRN, EGFR, NOS3, CD34, ERBB4, PURA, IMPACT, ACVR1, NTRK2, IGF2R, SLC5A5, GNG7, ERBB2, TBX1, CPNE1, HDAC11, ICAM1, CD44, TM7SF3, CSTB, AXIN1, OAT, TUSC3, TRIM29, HIF1A, ITGB4, HSPA2, CAV1, SLIT2, TNFRSF1B, MLH3, PEG10, GSTP1, MMP2, JAK2, SLC22A3, RARA, VIM, EPS8, IRF5, PLA2G2A, FANCF, EIF2AK2, FLT4, TRIP6, PRDM2, ITK, TNFRSF10A, ITGA6, ARHGAP9, LRRC32, TNFRSF10D, PRKAR1A, TJP1, TJP2, DHCR24, EPHX1, ACVR2B, CDKN2A, NFKB2, LAMC1, MLH1, CYP1B1, ESR1, MAPK4, IL1RN, NTRK3, TCF7L2, IGF1, MST1R, PTPRO, CDKN1B, CD1A, PTK2, BRCA1, MMP9, EGR4, LMTK1, HOXB2, ADGRF5, COL6A1, LCK, AIM2, PLAUR, HPSE, TFDP1, NOTCH3, CD9, CCKBR, SPARC, NKX3-1, GFI1, CDKN1A, NFKB1, HLA-DOA, BCR, LMO2, IRF7, MYBL2, CCN2, MMP7, COPG2, CDKN1C, CEBPA, PPARG, ABCC5, GUCY2D, NUCLEOLIN, GRB7, FZD7, MCAM, RAN, LIMK1, SFTPC, SMARCA4, TMEM63A, MCC, RIPK1, FLT1, APBA2, CSF1R, IFNGR1, RAF1, PODXL, EDNRB, PLXDC2, CSF1, AHR, RRAS, MAPK9, PLXDC1, CCND2, CD40, TFRC, COL1A1, TP73, PTEN, UNG, CRIP1, FGR, BCAM, ETS1, DNMT3B, CHI3L2, ACVR1B, SH3BP2, THBS2, NRAS, IGFBP5, ABL1, JAG1, SOX1, MAPK12, DCN, ID1, FHIT, TIMP3, RUNX3, HLA-DPB1, ADCYAP1, KIT, MC2R, COMT, NRG1, MTA1, XRCC1, ERCC1, TSC2, MAPK10, CADM1, SYK, HDAC7, BMP6, MMP19, MBD2, PDGFRB, CASP6, APP, WNT5A, EPHB2, BIRC5, RUNX1T1, PMP22, COL4A3, TNFRSF10B, MYB, MGMT, AFF3, THY1, LRRK1, GABRB3, PSIP1, LEFTY2, LTB4R, VAV2, CD2, CREBBP, MYCN, UBA52, ZIM2, MLLT3, LYN, ADAMTS12, MECOM, CASP2, HS3ST2, TES, DDIT3, CRK, HDAC1, IFNG, IL1B, IGFBP7, CPA4, CCND1, VEGFB, EPM2A, THBS1, ERG, HOXC6, MAD2L1, S100A4, TGFA, SKI, BCL2L2, TNFSF8
